Paper: PMC7040006 (part 2 of 4)
Gene lists read by software from the paper's tables and supplementary files (Rummagene). Names were converted to human gene symbols, whatever the organism studied; row order is not kept.

Column: 41598_2020_60065_MOESM7_ESM.xlsx-Table_S12-Gene_name
Caption: an unspecific negative control (n.t. siRNA). Detailed proteome data are given in Supplementary Tables **S11**  Supplementary Table S11-S12-S13-S14
Genes (1497): RPN2, CTSC, CHP1, EHD4, MYG1, PTBP1, PABPC4, CPNE3, RAB32, RSL1D1, MACROD1, IAH1, KHSRP, MYOF, BROX, TMED7, STK24, PML, SHMT2, PSMD12, PRKDC, VCAN, GNB1, EIF3E, ANXA6, USP14, MYL6, GLG1, MMP1, SNX3, UFD1, WDR5, RPS15A, RAI14, GMPPA, COPS8, PTGR1, ARPC3, ACTN1, NUP43, CACYBP, VAT1, PTPN11, SUMF2, UBE2L3, HDGF, PITRM1, MRPL37, ATIC, ARF1, COX5A, ARFGAP3, EIF3B, UBA2, GPD2, HSPA9, TGFBI, PGD, SRP14, CALD1, CHUK, RALA, VPS16, AGFG1, GALNS, SUN2, GANAB, XRN2, MAN2B2, RPL4, CKAP5, ARHGDIA, MAP1B, PAICS, DLD, MARCKS, ACOT9, NAMPT, TPI1, NUMA1, TPM4, TRIM28, RRBP1, RAB1A, LONP1, PSMB3, CSPG4, CMAS, PRKCSH, IPO5, IMMT, PDLIM4, SET, PFKP, PPA1, PSMC5, TEX10, HEXB, SFXN1, ANXA11, SSR3, FNDC3B, DARS1, DECR1, LACTB, IMPDH2, SRP72, CHMP1B, RTRAF, EML3, P4HA2, DSP, OGA, RPS27, BAG2, MRPL48, SERPINB6, UBAP2L, IPO7, DDRGK1, DAZAP1, CAV1, PSMD14, NIPSNAP1, RPL12, PFKL, EIF3F, RPS3A, ACAA2, NDUFA9, PSMA7, ARHGAP1, POSTN, SRSF7, CAP1, TRMT10C, HNRNPA0, EEF1B2, NUDCD1, TRAP1, MTHFD1, NMT1, NOMO2, TLN1, PTGS2, SCAMP2, CARM1, GNL3, FBL, YIPF5, SRSF1, ITGB1, CRKL, ALDOA, ARL1, MDH1, AARS1, PSMD1, ANXA5, ITPA, NSFL1C, WDR1, HTRA1, DNAJC10, RBM4, ASPH, TUBB2A, IDH1, AIMP1, MT2A, SUGT1, DHRS7, RTN3, LGALS1, P3H4, SEC24A, NUCB1, UCHL1, SF1, GOLIM4, FTH1, REPS1, GART, RPS6, TARDBP, GNAI3, GOLPH3, GPC6, TOR1AIP2, OCIAD1, COPA, HEXA, UBA3, MIA3, SND1, ATP5PB, EEF2, TST, PARK7, PRDX6, PREP, CNTNAP1, ARL8B, FARSB, SAR1A, CNPY2, EOGT, H3C1, ADSS2, COPG1, SRM, HNRNPH2, RBM14, COPS5, LAMB2, TIMP1, ATP13A1, DNAJC11, PRDM7, NPTN, LSM2, U2SURP, PLOD3, GFPT2, MTDH, LDHA, PAPSS1, CSDE1, DYNLT1, NUCLEOLIN, XRCC6, UBE2M, CFL2, CPQ, TCERG1, PAPSS2, FH, DCTN4, SEC63, GSPT1, TPRKB, TXN, MYH10, NQO1, ALDH1L2, PRDX2, ARPC1B, BSG, RPL3, CALU, HSPD1, DNAJA1, VDAC2, SGPL1, LRPPRC, DBN1, PNP, YWHAG, CDC42, RPL26, COMT, PHGDH, NUP107, RPS15, LAP3, COL1A1, HMGA1, SRR, AP1S1, PGLS, PFDN5, CORO1B, ATP6V1H, STT3A, RAE1, SNRPA1, CTSD, NAP1L1, XRCC5, PCYOX1, AP2B1, SSR1, MAVS, ACO2, CTBP1, PSMC1, ARF4, ADRM1, VCP, ACLY, UROD, EMILIN1, DPYSL3, AKR7A2, VAMP3, ACOT13, MYADM, STXBP3, FBLIM1, TMEM214, RTCB, EEA1, RPS29, PALLD, FABP5, IDH3A, UTRN, ISOC2, NUDT21, CARS1, BRIX1, TSLIG3A, SDF2L1, PLAT, LAMP1, AKAP12, NDUFS3, SBDS, SEPTIN11, COPB1, PTK7, ALDH3A2, PSMD4, GALNT1, ACTBL2, TUBB6, ABHD16A, EPS8, TPT1, ADK, GNG12, UQCRC1, RAB10, HPRT1, ARHGEF2, AK3, AP2A2, NONO, HNRNPA1, PRDX3, RPLP2, HBA1, EIF2S2, TES, NDUFS8, EIF4A1, TM9SF2, PDAP1, MACF1, FECH, MYDGF, FGF2, SNRNP70, TMPO, HACL2, NSF, NDUFV1, TMED4, WASF2, SSRP1, PSMA4, NAA25, NDUFB9, NPLOC4, UGGT2, CORO1C, GSS, SLC39A7, SCARB2, TNC, SEC62, RARS1, AFAP1, ECPAS, SSBP1, RBM25, HNRNPF, GBA1, FSCN1, MOGS, NUP214, TJP1, IARS2, TMED2, MSN, GOT2, PSMC6, TRIM25, PDLIM1, PABPC1, PUF60, ILF2, ANKH, NME1, PSME1, ALB, GNAI2, SUCLG2, SIL1, ATP5ME, CLPTM1, KRT2, ABHD14B, MAT2B, FAHD1, PCOLCE, MDH2, STX7, MBOAT7, FNTA, TNFRSF10B, RPL6, RAB23, IDH2, SLC25A24, SLC25A5, SPTBN2, CNDP2, OSGEP, ITGA5, NR3C1, DCTN1, SSR4, TALDO1, EIF3D, CDK6, ITPRIP, CIAO1, TKFC, RBMX, NUP160, DDX42, OLA1, PDLIM5, PLEC, HADHB, ETFB, EIF2S1, BCAT1, TMED10, ATP1A1, LAMA4, ERGIC1, RPN1, FASN, NBAS, HSPA1L, VPS11, TNPO1, PRPF8, RACK1, ITGB3, CISD2, FUBP3, CTSL, PHPT1, RPS24, PCBP2, PDXDC1, RAB2A, SEC61B, UBR4, DDX3X, PRMT1, TOR1B, NUDT5, MMP2, YWHAZ, DDX17, GSN, GRHPR, SART3, AK1, MRC2, DLST, PLA2G4A, EEF1G, STOML2, TP53BP1, ABCC1, ACOT7, NARS1, PICALM, PYCR2, P3H1, TAF15, MPRIP, SEC31A, SEC23B, WASHC5, COX5B, MGAT2, DNM2, COX4I1, USP5, HSD17B11, FLOT1, FBLN1, AFG3L2, CEP170, HK2, METAP2, POGLUT2, AHSG, SSB, SH3KBP1, PPP1R7, ABCE1, CNP, ACTR1A, ATL3, AKR1A1, EEF1A1, MRPL38, CLIC1, PPP2R2A, PGK1, CHCHD3, KLC1, NFKB2, NDUFS1, NID2, RAD23B, HIBADH, YIF1B, CPSF1, PSMC4, AP2M1, NAP1L4, LMNA, NAA15, USP7, PEBP1, DHX30, SNRPE, YTHDF3, TRA2A, LIMA1, SLC25A3, PDHB, ATP2B1, PON2, RPS27A, H3C15, CS, DYNC1I2, MTAP, NCLN, DNMBP, YWHAE, MRPL28, CCT7, RPLP0, FBN1, LMO7, SMCHD1, ITGB5, HYOU1, CAD, CSRP1, ERP29, CYCS, EHD2, SMC3, HSD17B10, GPS1, SUB1, BZW1, CSE1L, GNAS, CUTA, DES, NOP58, PURB, SUPT16H, IDI1, RPS12, G3BP1, TUBB3, ALG2, HCFC1, RAB7A, PSPH, ALDH1B1, EIF3M, VAPA, USP10, DYNC1H1, RHOC, SKIC2, CAPG, SNX9, UBXN7, C8orf82, SEC61A1, COTL1, PELP1, HSD17B12, PHLDB1, PFN1, RPL27A, BCAP31, SFXN3, CSNK2A1, ITGAV, GJA1, GCN1, EMD, MLEC, IARS1, AP3M1, CMPK1, APEX1, KIF5B, DLAT, SEPTIN7, SLC4A7, CDC5L, MRPS34, GSTP1, ILK, MYO1B, STAU1, ATP5PO, RAB21, SDF2, PTGES, ESD, TFG, ACADVL, NIBAN2, HNRNPM, GFM1, ESYT2, SPAG9, SLC25A22, ALCAM, ENO1, MTHFD1L, GDI2, AP3B1, DDX5, POLR2B, ARF5, TGM2, ZFPL1, CD276, MVP, CBX3, ACTR2, DNAJC3, PEPD, GNL1, CANX, SOD2, BUB3, GSTO1, UBE2N, GAPDH, SRSF10, MTX2, EPB41L2, PURA, DOCK7, SPTLC1, NUCB2, MAPK1, SNX6, CTSA, CD2AP, ABHD10, SORBS2, PLCH1, SEC23A, COPB2, PFN2, SF3A3, VASP, ANPEP, TRA2B, ARMCX3, TFRC, NUP205, ATAD3A, CCAR1, USP39, SCFD1, PPIA, OXCT1, PDCD4, HNRNPU, ANP32A, TARS1, SF3B3, PRPSAP2, RAB11B, ERO1A, NIT2, CASK, UBE2K, PSMD7, ANP32B, CHPF, EMC1, HNRNPAB, GMPS, PSMA1, DDX46, REXO2, CYP51A1, PHB2, FXR1, RAN, FUCA1, RALY, VDAC1, UBE2D3, FKBP4, KRT1, RECQL, WDR11, H3-3A, RPL19, IDH3G, TOM1, COL6A1, HSPG2, APEH, GRSF1, RAB31, LMNB1, PRKCA, P4HA1, NUP98, HNRNPUL1, PRDX4, PLD3, SLC30A7, LPCAT2, LXN, ARPC4, ASS1, DDOST, FKBP14, HNRNPK, SEC24B, LPP, PSMD3, CAST, KRT9, GLS, NAGK, HSPH1, PARVA, TMED3, RAP1GDS1, DHRS4, COPG2, SEC14L2, TUFM, DDX19A, PPP2R1A, GAA, G6PD, TCP1, MYL12A, PRDX5, XPO1, EIF3C, HIBCH, MRPL21, EDEM3, FLOT2, GLRX5, ACTB, NCBP1, DDAH2, PAWR, AP2A1, ADSL, PSMA5, RBFOX2, HSPB1, EIF5B, PHF5A, MGST3, RPS18, ME2, USP9X, CCT8, RPS4X, SNRNP200, RPL10, NT5DC2, PCK2, PDIA3, LANCL1, SACM1L, MAN2B1, LTA4H, RPL13A, RAB14, RPS17, RBM12B, NUP155, RIN1, ITGA11, DEK, TAGLN, AK2, HSP90AA1, AP1G1, SRRT, DNAJA2, DCPH1, CRYZ, ZYX, CAPZA1, AP3D1, ICAM1, PSMD13, EHD1, VIM, OGDH, PC, TXNRD1, ANP32E, RCN1, MEST, LMAN2, PDCD6, ETF1, ADH5, LARS1, PMPCA, NAE1, SEMA7A, RCN2, EIF4B, UBA6, ALDH7A1, KARS1, TMX1, VPS26B, CNOT12, SLC7A5, NANS, RAB8A, EPHA2, HSDL1, YKT6, HOOK3, OAT, NPM1, PLAUR, ITIH2, RPS2, CAMK2D, APMAP, ARL6IP5, GDI1, RAB34, SLC25A12, COG1, IRF2BP2, PSMD2, CAND1, RTCA, EGFR, PLS3, RHOT2, PRKAR2A, ARCN1, TCIRG1, AHCYL1, CYBRD1, PSMB5, DBT, P4HB, YWHAB, RBMS1, SRSF6, PDIA6, EIF5A2, EIF3L, PTGES2, SARNP, TXNL1, NME2, PSPC1, RPL9, ERLEC1, CTNND1, APLP2, FHL1, FUS, CBR3, RPL24, ECHS1, STAT2, HSPA4, COL6A2, ANTXR2, RPL8, SCRIB, PSMD11, ACOX1, RAB6A, API5, VPS33A, CCT5, AP1B1, IGF2BP2, GLUD1, SMS, COL6A3, MRPS23, CYFIP1, AIMP2, GRB2, IST1, UQCRFS1, RANBP2, P4HA3, RSU1, SNX4, SNRPB, PCNA, TIGAR, FHL2, PYGB, ACSL3, LUC7L2, ANXA4, SEPTIN9, EIF4H, LAMA1, UBA1, TOMM40, MATR3, FKBP10, TOMM70, PPFIBP1, MESD, ATP6V0A1, PRKRA, ACAD9, ESYT1, EIF5A, PA2G4, RDH10, ACADM, TPP2, SERPINE1, POFUT2, PGAM1, G3BP2, LAMB1, MAT2A, GMPPB, AKR1B1, TOR1AIP1, CD109, RPL17, HSP90B1, EFTUD2, KHDRBS1, TMED9, STIP1, COPS7A, PARP4, NDUFA12, MAN2A1, ALDOC, HNRNPUL2, RPL28, GPX1, RAB3D, CLIC4, CFL1, ADD3, PDCD6IP, SRPRB, EIF4G2, MAPK14, HSPA8, STRAP, RCC2, LTBP1, PPP1CB, NPC2, GOT1, ATXN2L, SLC25A10, NAGLU, WARS1, HSPA1A, SH3PXD2B, STAT1, TBL2, RO60, DDX27, SQSTM1, ESRP1, CYB5R3, TUBB2B, SNX2, IQGAP1, FLNA, PROCR, CAPRIN1, HMGCL, CDC42BPB, ACOX3, ALDH9A1, SRPRA, VPS41, TGFB1, GNS, PSMD5, EFHD2, RRAS, PGM1, RPS14, TWF1, SNRPA, VCL, MAP4, PFAS, HAPLN1, PPP5C, HNRNPD, RETSAT, CAVIN1, ITGA4, CPOX, TUBB4A, CTHRC1, OS9, SYNCRIP, ASCC2, TMEM165, CDK5RAP3, PNPLA6, SRP68, HSD17B4, TWF2, ATP5F1C, YARS1, RPL5, PSMA2, ACP1, CCT4, GATD3, COPS4, NAPA, OXSR1, ERAP1, PSMB6, ADAR, SEC24C, ALYREF, CAPN2, RPSA, EPB41L3, PPIC, PXDN, CPT2, PDHA1, ATXN10, ACBD3, PPM1G, CTNNB1, CCDC47, NUP58, HK1, CCDC80, HSDL2, HDLBP, NDUFA8, RPL18, ATP2C1, PLOD1, NOMO1, OTUB1, DHX9, GOLGB1, CKAP4, RPL31, ATP5PD, ARL3, CIRBP, PSME2, ARFGEF1, NUP93, CTNNBL1, CCAR2, ANXA7, CTNNA1, PSMA6, SCAMP1, HUWE1, SRP54, AIFM1, RAC1, PKM, ACIN1, ECH1, DARS2, KRT6A, RAVER1, PPA2, RUVBL1, PLOD2, MRPL13, BTF3, IMPA1, EIF2AK2, PDLIM7, RNPEP, SPTB, SH3BGRL3, SDHB, NOP56, ETFA, PNPT1, CCT6A, PLIN3, PPP1R12A, SFPQ, PGRMC2, APRT, NRP1, PRKAR1A, FKBP3, YWHAH, HADHA, CSTB, LMAN1, NT5E, PPIB, RCN3, HPF1, PSAT1, LRRC59, UAP1, ACO1, UGP2, RDH11, TRNT1, CSRP2, CUL5, ATP5F1B, RAB6C, GFPT1, EIF2S3, BST1, ACTN4, LASP1, TIMM50, RPL30, CUL4B, HMGB1, TUBA1C, YBX1, KIAA2013, DDX39B, XPNPEP1, SEC22B, ENO2, SAFB, RPL11, NSDHL, RNH1, NOMO3, NCEH1, SDHA, HADH, SAE1, CD44, RPL22, ENAH, SF3B1, ANXA1, GALNT2, S100A11, PHB1, PSMD6, SPTBN1, IGF2R, ACSL4, RPL27, PSMB2, DCTN2, FXR2, UBE2V1, SLC25A1, RELA, NT5C2, KPNA2, GK, NUCKS1, MTHFD2, FAM114A1, USO1, C1QBP, UPF1, FKBP1A, RPS23, GNB4, NUP88, EHD3, HSPA13, SERPINH1, SLC1A5, TCF25, CHD4, RANGAP1, CD59, RIC8A, TMEM263, BCKDHB, PRDX1, DDX1, PAFAH1B2, MICOS13, GBF1, SPARC, PCMT1, CAPZA2, LRRC47, CAPN1, P3H3, CYC1, IGF2BP1, RPS7, HSPA5, PSMC2, CCT2, ATP5F1A, TMCO1, ILF3, RPL7, RPL23A, AKR1C1, HNRNPL, MANF, ELMOD2, TMEM126A, RPS3, COLGALT1, DPYSL2, RAB18, VPS35, MYO1C, TKT, VARS1, TAGLN2, EIF5, THBS1, IFI16, MCL1, JUN, SYNJ2BP, YWHAQ, RPS20, SUCLA2, DDB1, PBXIP1, RPS19, ACAT1, RCC1, PPP3CA, THOC1, ACTR3, ALDH18A1, ANXA2, EPRS1, H2BC12, DDX6, SPTAN1, GNA11, MYH9, MCU, SEC11A, RBBP7, PSMD8, KPNA6, DRG1, ERGIC2, GTF2I, CLTC, RAP1A, PGM2L1, HSP90AB1, EXOC4, IPO4, PTRH2, CALR, RPL15, GORASP2, GSR, FAP, ARPC2, CDH13, ATP5MG, EIF2A, KPNB1, PRKCI, PEDS1, SNU13, GPC1, EPHX1, TOMM22, PGM3, ARF3, PSMA3, FUBP1, ERLIN1, PDGFRB, ARSB, RPL13, RPL14, LRP1, VDAC3, ENDOD1, TPM1, MMUT, PDPR, ATP6V1A, ENPP1, IRF2BPL, DNM1L, EIF3G, GFUS, MACROH2A1, RPL10A, PSMB4, RPS9, HNRNPC, SQOR, UGDH, GOLGA2, H6PD, UFL1, PRPF19, RUVBL2, CRTAP, MRPL39, CXCL8, UGGT1, HNRNPH1, RTN4, BOP1, HM13, SLC12A4, CAT, CAPZB, HNRNPA2B1, LDHB, UBLCP1, HARS1, CBR1, TXNDC12, PRAF2, ADD1, H4C1, EDC4, DNAJB11, DPP3, AHNAK, RAB1B, RFTN1, NDRG1, ENG, EEF1D, MYL9, COL1A2, GGH, FKBP9, GLB1, LMNB2, IKBIP, NDUFS2, POR, NCDN, LOXL2, GSPT2, MFGE8, GNB2, ATAD1, NUTF2, AMPD2, ARF6, TM9SF3, HNRNPA3, GPI, KTN1, SYNJ2, UQCRC2, CNOT1, XPO7, CLINT1, RPS13, UBXN4, DHX15, NPEPPS, LAMC1, ECI1, EIF3I, EIF4G1, TPP1, NNMT, SCCPDH, ALDH2, CSTF2, OSBP, DSTN, ARSA, TMEM43, ACOT1, PDIA4, KRT10, RPS10, TXNDC17, CSTF3, SLC3A2, RDX, EIF4A3, AGPS, TPR, RPL18A, ELAVL1, PITPNB, EZR, NUP37, CCT3, SEC24D, H2BC11, ACOT8, GET3, PAPPA, TSLIG3B, FN1, ACAA1, ATP2A2, MMP14, FERMT2, CD63, SH3GLB1, PMPCB, TXNDC5, ANKFY1, RPS8, AHCY, EIF3A, TP53I3, ATP6V1B2, CACNA2D1, MT-CO2, HINT2, EDIL3, PSMC3, FLNB, FLNC, RPS16, RAB5A, TOLLIP, SLC39A14, SLC25A11, PRPF31, SLC25A13, RPL23, GOLGA3, FLII, NNT, ARPC5, MICAL2, RBM39, RPS4Y2, CRLF1, IPO9, PYCR1, CTSB, CPNE1, PPME1, SF3A1, TUBB, COPE, CRIP2, DPM1, NDUFB4, ITGA2, ERP44, SUCLG1, SERBP1, ATP6V0D1

Column: 41598_2020_60065_MOESM7_ESM.xlsx-Table_S12-hsa-miR-221-5p_predictions
Caption: an unspecific negative control (n.t. siRNA). Detailed proteome data are given in Supplementary Tables **S11**  Supplementary Table S11-S12-S13-S14
Genes (1140): PLOD1, STIP1, PFN1, PSMD5, AP2A2, FBLN1, CMAS, TM9SF3, PTBP1, CYFIP1, PYGB, FSCN1, TMED7, PMPCB, BCAP31, P3H4, CAND1, IST1, CTSC, EPHX1, RBM14, CANX, LMNA, SRPRA, SLC25A10, G6PD, UBE2V1, NPLOC4, SH3KBP1, LAMA4, ME2, PRKAR1A, USP14, EXOC4, PGM3, GORASP2, PHB1, TNC, UBR4, DCTN1, PHB2, EIF2S3, CDC42, ATP6V1B2, KLC1, USP7, DNAJC11, TPT1, SORBS2, SRR, CCT3, HNRNPD, CACNA2D1, GLG1, WARS1, CCDC47, CYB5R3, TMEM126A, PSMA6, ACTBL2, PKM, TARS1, MRPL38, DNAJC3, PABPC1, DDX19A, FBL, ITGA11, ARHGDIA, PSMD14, EEF2, PTGES, HSPA5, CKAP5, CNTNAP1, CAPN2, NSDHL, RPL14, ELAVL1, GFPT1, HSPA9, ACTN1, ANPEP, ACTN4, MMP14, SLC25A24, SCAMP1, RPL27A, UFL1, NIBAN2, KRT2, NOMO3, CTNNA1, HSPG2, AK2, MAPK1, RPL13A, NAMPT, EDEM3, VDAC1, RPS24, HINT2, FKBP9, HYOU1, CORO1C, OLA1, RPS29, KPNA6, SRP14, CAPZB, KIF5B, SF3A3, PSMC2, DCPH1, BSG, DSTN, FKBP1A, MT2A, LACTB, HNRNPU, NT5C2, ILK, DNAJA2, CPT2, MTHFD1L, SSRP1, AIFM1, ALDH7A1, EOGT, EMD, AIMP1, SLC39A7, NAP1L4, PLOD3, CAMK2D, NUCB2, PRDX5, ACOT8, ARPC5, TOR1AIP1, RPS20, UBE2D3, ATP2B1, PSMD6, CYBRD1, SNU13, EIF3F, CORO1B, XPO7, CRKL, THBS1, RPS19, RBM39, ACTR2, DDB1, CTSB, CAP1, KHDRBS1, TLN1, RAC1, SRSF1, CTBP1, SDF2, CUL5, SEC22B, VAMP3, IMPA1, NUP58, PDIA4, CTNND1, CALU, PSMB5, TMED4, ERP29, TRIM25, MTHFD1, DBT, RCC1, LASP1, MAPK14, AHCY, EZR, PGAM1, TUBB2B, SERPINE1, GLUD1, PMPCA, TNPO1, SARNP, LPCAT2, LAP3, NANS, ERP44, RPS3A, CDK5RAP3, EIF2S1, MAP4, PA2G4, ITPRIP, EEA1, DDX6, ACOX3, SRM, PML, RNH1, TAGLN, HACL2, SEMA7A, NPTN, SFXN3, DPP3, SLC3A2, PPA1, SRSF7, ACIN1, SRSF10, HSD17B4, USO1, RAB1A, RPL9, SAFB, GMPPA, MYADM, ILF2, GFM1, NUP93, GSTP1, RAI14, CPOX, ATL3, DDX5, HNRNPL, PEBP1, H6PD, HNRNPA3, YTHDF3, ARHGAP1, RALA, SNX2, PSMD4, CAST, SET, NAA25, PNPLA6, TGM2, RAE1, PRKAR2A, CHD4, EIF4B, SART3, CCT5, KRT9, MTAP, RPL13, NR3C1, SF3A1, SUN2, APEH, EIF4A1, SEC63, NCLN, PLIN3, WDR1, ATP5PD, SCCPDH, RBM12B, LOXL2, GNB2, WDR11, RAB6A, MESD, PRMT1, APRT, EIF4G2, LIMA1, ANP32E, VPS35, MCU, PGRMC2, RPS17, PARVA, SERPINH1, PAFAH1B2, GART, FUBP1, ATP6V0A1, FBN1, TPM1, CDK6, BROX, HOOK3, LMO7, EEF1A1, RAN, SLC25A22, CAV1, RFTN1, CALD1, CPNE3, COL6A2, HK1, YWHAG, RAB14, PDIA3, NSFL1C, NDUFB9, ACBD3, SEC14L2, SUPT16H, CRTAP, TMED9, CDC5L, LUC7L2, MYDGF, ELMOD2, CNP, ANKH, RACK1, MMUT, TIMP1, GNA11, UGP2, YWHAB, SPTBN1, XPO1, LAMP1, EIF4H, FARSB, IGF2BP2, RBMX, TXNDC17, FNDC3B, VPS33A, ALDH18A1, OXSR1, RECQL, EPB41L2, GJA1, MAVS, HNRNPC, ADD1, TUBB6, ARFGEF1, SRP68, TWF1, RTN4, CAPN1, CACYBP, ACTR1A, HNRNPUL1, COPE, TWF2, CNOT1, EEF1B2, XPNPEP1, RPL3, TCF25, DNAJC10, TOLLIP, IMMT, TMEM165, AP3M1, DDRGK1, ASCC2, CIAO1, ACO1, EIF5B, ATP13A1, PPP2R1A, VCL, METAP2, CCT7, SYNJ2BP, C8orf82, GNL1, FXR1, PFAS, MBOAT7, CLINT1, PFDN5, CHCHD3, ASPH, DDOST, RSL1D1, EDIL3, ATIC, TES, ARL1, MYO1B, DSP, SEPTIN11, SRRT, DYNC1H1, RPL31, ALDH1L2, MYO1C, GFUS, DPYSL3, SCARB2, FHL2, RETSAT, ANXA11, SEC62, TRA2B, LRP1, CUL4B, NUMA1, EIF5A, SIL1, UBE2K, MYL6, TSLIG3A, MACROH2A1, MTHFD2, CCAR1, PPP1CB, RPS9, PPP1R7, GOLIM4, VPS41, CSDE1, EIF5, TMX1, RAP1A, HCFC1, ACSL4, PPP1R12A, NPC2, LRRC47, COPS7A, FBLIM1, HDLBP, MRPL13, RPL15, GOLGA3, H2BC12, DDX3X, IGF2BP1, SUMF2, HUWE1, SLC25A3, TGFBI, SSR1, SAE1, EHD2, TPRKB, TKFC, SNRPE, PSMD13, FLNA, DAZAP1, CFL1, PAPSS2, TOR1B, CTSD, FLOT2, USP9X, WASF2, SERBP1, AP2A1, AHCYL1, ETF1, PGM2L1, ERO1A, SEC24C, DHX30, STK24, FKBP4, PCYOX1, NUDT21, MIA3, CAD, RBM4, NNMT, SFPQ, PC, DES, CAPZA2, AP1G1, ENG, SYNCRIP, SEPTIN7, CLTC, FAM114A1, ERLEC1, FASN, SEC24D, ALDOC, YIPF5, SLC25A11, ARHGEF2, TOR1AIP2, AP2B1, DBN1, ZFPL1, IPO9, ERLIN1, HADHB, ERGIC1, DLD, MLEC, TMCO1, CHP1, PRDX1, IDI1, MARCKS, GNAI3, NT5E, HNRNPA0, SRSF6, BST1, RPS15A, LSM2, ACOX1, NUP98, ACSL3, GRSF1, RCN3, ACOT7, ENO2, CAT, DCTN2, APMAP, PDLIM7, HTRA1, API5, SEC61A1, VCAN, NCDN, MTDH, ARSB, EFHD2, RHOC, FKBP14, OGA, SNX9, PRDX6, ZYX, G3BP1, PICALM, IDH3A, ITPA, TOMM70, HADHA, EPB41L3, PITPNB, RAB3D, PLCH1, MOGS, ACADVL, ADK, SLC7A5, CPQ, CAVIN1, RPL18, FTH1, IDH1, UBXN4, GAPDH, POR, GRB2, ANTXR2, ARPC1B, RPL26, DLST, EPHA2, DDAH2, CD2AP, VPS26B, IPO4, ALYREF, RAB11B, CNOT12, MATR3, GATD3, DDX46, NCEH1, HNRNPUL2, HIBCH, NDUFS8, RAB31, NRP1, RTRAF, ESYT2, TMED2, PPP5C, ARCN1, PBXIP1, PPIA, ALG2, SUCLG1, RAB32, GPI, CHMP1B, ARPC2, GMPPB, ABCE1, PRDX2, ANXA6, LARS1, GPD2, SLC39A14, AGFG1, PLA2G4A, GPX1, JUN, PTGES2, MRPL37, BCAT1, HNRNPF, RAB23, DARS2, PSAT1, COPS8, PDHA1, GANAB, RANGAP1, ARF3, ATP2A2, PDAP1, RHOT2, HARS1, AK3, CTSA, MAT2B, FLNB, ERAP1, DPYSL2, ILF3, UGGT2, BOP1, NUCB1, FLII, NMT1, HSP90AB1, PAWR, PDXDC1, KIAA2013, GPC6, CASK, GRHPR, DNMBP, ITGA5, MGST3, VAT1, PFKL, PSMC4, COG1, ADAR, GNL3, MAN2B1, RCN1, RPS27A, PARK7, PELP1, TALDO1, HNRNPA1, UBE2L3, UBLCP1, ATP5MG, PPA2, EIF4G1, P4HA3, RAB34, TOMM40, TUBB4A, ASS1, MRPL28, ACAT1, NUP43, SSBP1, PSMD3, ANXA5, TMPO, CMPK1, HSPA13, SFXN1, FECH, RRBP1, RAB2A, FKBP10, CAPG, MYH9, UBE2N, FUS, RIC8A, PTGS2, NFKB2, SSR3, NNT, PPME1, DNAJB11, RBMS1, GBA1, RAVER1, MSN, PSMD8, GNB4, PTRH2, HK2, SPTLC1, RPS2, NAGK, RAB18, PYCR2, PRPF31, RAB10, ENAH, NUP107, RALY, PDHB, SMCHD1, PDCD6IP, SEC23A, SPTB, DNM2, POFUT2, FLNC, UQCRC1, NPEPPS, LRPPRC, FH, CDC42BPB, TP53BP1, BZW1, NOMO2, CBR1, ESYT1, EIF5A2, NDUFS1, DDX42, TMEM214, ACTR3, BCKDHB, NIT2, RSU1, SLC25A12, DCTN4, PSMC1, HM13, NAPA, PAICS, RIN1, APLP2, PFN2, UTRN, DNAJA1, MEST, IDH3G, AP2M1, NONO, MVP, TUFM, STOML2, CISD2, ITGB5, ATP6V0D1, TPI1, PSMD11, CSTF3, PDCD6, HAPLN1, LXN, ATP6V1A, EIF2A, UBA6, RANBP2, H3-3A, ADSS2, COLGALT1, COL6A1, SQSTM1, SLC1A5, ALDH3A2, DEK, EHD1, NAP1L1, SGPL1, PNP, PCBP2, RELA, STX7, PSMB2, UBAP2L, ARPC4, AKR1B1, ARMCX3, ATP2C1, OXCT1, RPS3, PHF5A, CYP51A1, CD44, PCNA, PRKCA, LRRC59, YKT6, PPFIBP1, NDUFA8, AGPS, RAB5A, SLC30A7, XRCC6, DNM1L, STAT1, RAB21, RBFOX2, UGDH, TPP1, PSMD12, CNDP2, RAB8A, TPM4, DHRS4, MYOF, PLOD2, PSMA2, SOD2, IARS1, TMED3, FAHD1, HMGA1, RPL28, EIF3I, REPS1, PDLIM5, PSMC5, RBM25, PROCR, SHMT2, ARF1, CAPZA1, TOM1, SMS, TPR, PSMB6, RAB1B, TMEM43, OSBP, OTUB1, CUTA, ATAD3A, ARL3, SF3B1, GOLGA2, EHD3, ATP1A1, EHD4, ARF6, PRPF19, CHPF, SEC11A, NUDCD1, RPS6, COL6A3, CARM1, OCIAD1, ECI1, RTN3, EMC1, MTX2, YWHAH, PPM1G, EIF3G, LDHA, MCL1, TBL2, TRNT1, RAD23B, ARL8B, GCN1, SND1, IRF2BP2, SNRPA, KPNB1, NUP155, CRYZ, CIRBP, PRAF2, U2SURP, RPL10, ICAM1, PLD3, ATP6V1H, SNX4, RPN1, EML3, UBXN7, SRPRB, GNG12, PHLDB1, ACTB, DDX39B, COPA, ENPP1, VAPA, MMP2, NIPSNAP1, ARL6IP5, ABCC1, GAA, MGAT2, SACM1L, SEC24A, PLEC, HNRNPK, PLAUR, ACP1, HEXB, ACOT13, ITGB3, IGF2R, PDCD4, GSR, LMAN1, MRC2, ATXN2L, TUBB3, PSMA5, RPL22, CEP170, SPAG9, PUF60, ANP32B, ARF5, PTGR1, KRT6A, PLAT, EIF3L, CD276, NDUFS3, EDC4, P3H3, HSDL2, STAU1, DHRS7, YIF1B, CKAP4, CAPRIN1, HSDL1, GALNS, YARS1, MAP1B, CDH13, GALNT2, ABHD10, LMNB2, MYH10, CD59, OGDH, RCC2, PURB, ARSA, TNFRSF10B, PDLIM4, GLS, CLPTM1, GOLGB1, IKBIP, TM9SF2, SEC24B, CRLF1, SF1, PGLS, XRCC5, HIBADH, REXO2, RAB6C, TCERG1, UFD1, LONP1, G3BP2, ATAD1, GK, PTK7, PALLD, SAR1A, SYNJ2, KHSRP, PAPPA, GNAS, YWHAZ, ECH1, GNAI2, SEPTIN9, SPTBN2, COTL1, PRKCI, WDR5, FUBP3, HDGF, NCBP1, PGK1, AP3D1, ACLY, PLS3, SUB1, USP5, NUP214, SDHA, UGGT1, BAG2, PNPT1, CD109, P4HB, ACOT9, ACAA1, NARS1, LPP, ITGB1, AKR7A2, CSPG4, ENDOD1, PDGFRB, NUCKS1, PXDN, ALCAM, RPS23, MICAL2, CRIP2, PSMD7, RPS14, LANCL1, RPL23A, ATP5PB, IRF2BPL, TJP1, NDUFA9, STAT2, AP1S1, TAF15, PCK2, PDPR, FGF2, SH3PXD2B, RNPEP, AK1, MAT2A, SH3GLB1, MFGE8, GNS, HSP90AA1, COL1A2, NDUFS2, CSRP1, COX4I1, ACAD9, TRAP1, P4HA2, ITGA2, PPP3CA, ABHD14B, TFG, DYNC1I2, PYCR1, GPC1, UPF1, CFL2, SPARC, SNRNP70, TXN, ALDH1B1, HSD17B12, NOMO1, VASP, COMT, PTPN11, RPL8, ANP32A, TOMM22, MPRIP, SF3B3, NUDT5, MRPS34, RUVBL2, TAGLN2, TUBB, CBX3, NQO1, GBF1, TKT, AP1B1, NAA15, GPS1, CYCS, PEDS1, TMED10, ANKFY1, NDRG1, SNRNP200, NUTF2, LAMC1, EIF2AK2, UBE2M, KPNA2, PREP, GSN, CARS1, EGFR, RTCA, AFAP1, TFRC, IPO5, PSPH, FHL1, EFTUD2, GOT2, AKAP12, PSMC3, AMPD2, PURA, GTF2I, STT3A, RDX, COL1A1, MYL9, CXCL8, RDH10, GSPT1, DDX17, TPP2, HNRNPA2B1, CSTF2, SLC12A4, MACROD1, PRKDC, TRA2A, HEXA, TIMM50, EIF2S2, IDH2, MAN2A1, AP3B1, ACAA2, AHNAK, GMPS, MDH2, MRPS23, VCP, MAN2B2
